Paper: PMC10859856
Source: Rummagene, which extracts columns of genes from supplementary tables. Genes are given as human symbols even where the study used another organism, and not in the table's order.

Column: Table_1.xlsx-DEGs-Supplementary_Table_1_Differentially_Expressed_Genes_DEGs_between_SSc-ILD_and_healthy_controls
Genes (585): AADAC ABCA3 ABCC3 ABCC5 ACADL ACOX2 ACTG2 ACVRL1 ADAMTS8 ADARB1 ADGRE2 ADGRL2 ADIPOR2 ADM ADORA2B ADRB2 AGER AGR2 AHCY AKAP13 AKR1C2 ALDH18A1 ALDH1A3 ALDH3A1 AMPD1 ANGPTL4 ANTXR1 APLNR APOE AQP5 ARAP3 ARC ARHGAP15 ARHGEF10 ARID5A ATF3 ATP1B1 ATP2A2 ATP8B4 BATF3 BAX BCHE BHLHE40 BLNK BMP2 BMP4 BMPR2 C1orf115 C1orf54 C6 C7 CA4 CACNA2D2 CAMK2N1 CAMTA1 CAV2 CAVIN2 CCL13 CCL18 CCL19 CCL20 CCN1 CD1A CD27 CD38 CD69 CD79A CD79B CDC14B CDC20 CDC25B CDC42EP2 CDH11 CDH13 CDH3 CDH5 CEACAM6 CEBPD CEMIP2 CEP15 CERS6 CETN2 CFB CFH CFI CHI3L2 CHN1 CHST7 CITED2 CLDN1 CLDN18 CLDN5 CLEC1A CLEC3B CLIC3 CLIC5 COL15A1 COL17A1 COL1A1 COL1A2 COL3A1 COL4A5 COL5A2 COL6A3 COL7A1 COLGALT2 COMP CORIN COX7A1 CPVL CREB5 CRIP1 CRLF1 CRTAC1 CSF3 CSF3R CST6 CST7 CTSB CTSE CTSG CTSK CTSZ CXCL12 CXCL13 CXCL14 CXCL2 CXCL3 CXCR2 CYP2J2 CYP3A5 DAPK2 DCLK1 DCP2 DENND3 DENR DEPP1 DNASE1L3 DNPH1 DOCK10 DOCK6 DOCK9 DPEP2 DSG2 DUOX1 DUSP1 DUSP8 EAF2 EBP ECM2 EDN1 EDNRB EFCC1 EFNB2 EGFL6 EGFL7 EGR1 EHD1 ELAPOR1 ELF3 ENC1 ENTPD1 EPAS1 ESM1 EYA2 FADS1 FAM107A FAM171A1 FAM174B FASN FAT1 FBLN2 FBLN5 FCGBP FCN3 FERMT1 FGFR4 FGR FHL2 FKBP11 FKBP14 FKBP1A FLNC FLRT2 FMO1 FMO2 FMO5 FOLR1 FOLR3 FOS FOSB FOSL1 FOXA1 FOXC1 FOXF1 FPR1 FSTL3 FUT1 FXYD6 FZD4 G0S2 GADD45B GALNT12 GATA2 GDE1 GDF10 GDF15 GFPT2 GGH GINS1 GLT8D2 GNLY GOLM1 GPC3 GPER1 GPM6B GPNMB GPR4 GPRC5A GPRIN2 GPX3 GRAMD2B GRK5 GSDME GSTA1 GYPC GZMH H3-3B HACD3 HAS2 HBEGF HEY1 HMGB3 HMGCS1 HOMER1 HPCAL1 HPGD HSD11B1 HTRA1 HYAL1 HYAL2 ICAM2 ID1 IDO1 IER2 IER5 IFI27 IFI44L IGF1 IGFBP2 IGFBP3 IGFBP4 IGFBP5 IGFBP7 IL13RA2 IL18 IL18R1 IL18RAP IL1R2 IL32 IL33R IL4R IL6 IL7R INPP5A IQCK IRS2 IRX5 ISG20 ITGA10 ITGA5 ITM2C ITPKC JCHAIN JUN JUNB JUND KANK3 KCNMB1 KCNMB4 KDM5D KDM6B KLF2 KLF4 KLF6 KLF9 KLHDC2 KLHL3 KRT13 KRT15 KRT17 KRT19 KRT5 KRT6A LAMC3 LAMP3 LAMP5 LAX1 LCN2 LDHB LDLR LDOC1 LIF LILRA5 LILRB2 LIMCH1 LIMS2 LIPA LMCD1 LMO7 LRRC17 LRRC32 LSS LTB LXN LY96 MACF1 MACROH2A2 MAFF MAGED1 MAL MAN1A1 MAOA MAP3K6 MAP4K2 MARCKSL1 MATN2 MCTP1 MDK MED24 MEOX1 MEOX2 MGLL MID1IP1 MME MMP25 MMP28 MMP7 MOXD1 MPP3 MSX1 MT1G MT1M MT1X MT2A MT4 MTMR12 MTRF1L MXRA5 MYB MYOF MYRF MZB1 NAMPT NDRG4 NELL2 NES NET1 NFE2 NKG7 NME5 NMU NOTCH4 NQO1 NR4A1 NR4A2 NR4A3 NREP NRGN NSG1 NXF3 OLFM1 OLFML2A OLFML2B OXR1 P3H2 PAMR1 PAPSS2 PBX3 PCLAF PCOLCE PDCD4 PDGFD PDGFRL PDIA3 PDLIM3 PDZD2 PECAM1 PELO PER1 PERP PGGHG PI3 PIGA PIM1 PIM2 PKNOX2 PLA1A PLA2G1B PLA2G7 PLCH2 PLK3 PLLP PLPPR4 PLTP PLVAP PODXL POSTN POU2AF1 PPIC PPP1R15A PRCP PRDX4 PRELP PRF1 PRKCE PRODH PROM1 PRRX1 PRSS8 PRX PTGDS PTPRB PTPRM PTX3 RAB11FIP1 RAB17 RAB23 RALA RAMP3 RARRES1 RASIP1 RCAN2 RCBTB2 RGCC RGS16 RGS5 RGS9 RHBDF1 RHOB RIPOR1 RIPOR2 RNASE1 RND1 RPL3 RPS6KA2 RRAS RYBP S100A12 S100A2 S100A3 S100A4 S100A8 S100A9 S1PR1 SASH1 SCGB1A1 SCPEP1 SCRG1 SDC1 SEC14L1 SEL1L3 SELE SEMA3F SERPINA3 SERPINB1 SERPINB5 SERPIND1 SERPINE1 SERPINE2 SERPINF1 SERPINF2 SF3A2 SFTPD SGK1 SLC19A2 SLC1A1 SLC25A37 SLC27A2 SLC27A3 SLC2A3 SLC35F2 SLC44A4 SLC6A4 SLCO2A1 SLCO4A1 SLIT2 SLN SMAD6 SNAI2 SNCAIP SOD2 SOSTDC1 SOX13 SOX17 SPATA20 SPINK1 SPINK5 SPOCK2 SPP1 SPRY4 SPTBN1 SSR4 ST14 ST6GAL1 STARD8 STC1 STC2 STEAP1 STEAP3 STK39 STX11 STXBP6 SUGCT SULF1 SVEP1 TACC2 TAL1 TARP TBX3 TBXAS1 TCF21 TCTN1 TEK TFPI TGFB3 TGFBI TGFBR3 THBS2 THY1 TIMP3 TM7SF3 TM9SF2 TMED3 TMEM100 TMEM204 TMEM45A TMEM74B TMEM97 TMSB15A TNFRSF17 TNFRSF21 TNFSF15 TNIP1 TNNC1 TNS1 TOP2A TPST2 TRIB1 TRIM2 TRIM68 TRIP10 TSHZ2 TSPAN1 TXNRD1 TYMS UBD VCAM1 VCAN VEGFC VGLL3 VIPR1 VNN2 VTCN1 WARS1 WFDC1 WFDC2 WFS1 WIF1 WNT5A WWC3 XAF1 YIPF5 ZBED2 ZBTB16 ZC3H12A ZFP36 ZFYVE21 ZKSCAN7 ZMAT3 ZNF331 ZNF385D ZNF428 ZNF430 ZNF750
